Gene lists read by software from the paper's tables and supplementary files (Rummagene). Names were converted to human gene symbols, whatever the organism studied; row order is not kept.

Genes (663): PRSS23, MYO10, AHR, SNX8, G6PC3, SETD7, TANC1, PTGIR, PCSK6, SLC25A6, BAG3, DCLRE1A, TPP1, SIGLEC16, IRF8, TIMM13, CYCS, KCTD17, KLF4, CD163, F8, ST14, ID2, LAG3, MPEG1, TMEM144, CREBL2, TRIM68, GRN, CCDC142, CHST12, ZNF703, SLC4A4, ATP8A2, PDGFC, IRF2BP2, FZD1, ICAM4, CD244, PTPN9, CATSPER1, PHLDA1, MAFG, WASF1, CTSB, CAPG, RRAS, PTGS1, ZFHX3, TSPAN9, MTMR11, CD180, DEPTOR, SLC25A5, AP1S2, L3MBTL4, IER5, LRRC59, CD86, ADA2, CDKN1A, RAB34, LGALS1, SNAI1, TNFRSF10D, ADPRH, MYO1E, PVRIG, VAV2, CSRNP1, ROBO2, SIGLEC1, PPP1R26, TMT1A, CKS2, LIMA1, PEA15, TMEM35B, NFKBIE, RUFY4, SOCS6, COL8A2, IER2, GBGT1, CDK5, ZNF460, NAGA, ALDH4A1, TOMM40, MYCL, SLC35B2, FOSB, PTPA, PID1, MAPK6, FGFBP2, MID1IP1, CRYZL2P-SEC16B, ARL4C, CLEC5A, CALU, GATD1, RNH1, MATN2, MAFF, FSTL4, ADAP2, ADORA2B, ASTL, ZNF683, ITGB5, WDR46, PRR11, IFNG, BCAT1, PTCRA, ALDH2, FASLG, LGALS3, CPT1A, CNTLN, WWC2, TOB2, GADD45B, RWDD2B, MPO, TICAM1, S1PR3, EIF4EBP1, HBEGF, PLEKHF1, PLIN2, GPBAR1, ASGR2, LILRB1, SNRPA, SASH1, ARHGAP31, MKKS, CD74, SPARC, NEGR1, RASA4B, SNX33, TRIB3, TLR7, DUSP3, TMTC2, HOMER2, CERCAM, NMD3, EFNB1, POLR2L, MGST1, NAALADL2, H1-0, CRAT, SLC46A2, IGFBP7, TRPM2, ARHGAP10, TFEC, FBN2, CRTAP, SPHK1, GALNT6, PDCD2L, ARL4A, NR4A3, TBC1D9, COPRS, FSTL3, KLF6, SH3RF1, SCARB2, SIRAL2, ASCL2, NRG1, GAS2L1, FOXP4, RNASE2, IFFO2, TUBB1, PCBD1, PTGDR, NR4A2, LIPA, PLCB3, CCDC85B, PDE4A, BNC2, LCMT2, OCEL1, ASAP2, BMP1, CSF1R, SLC38A7, ARHGAP11B, BHLHE40, ATF3, LMNA, ITGB3, TUBA8, PPARGC1B, DNASE2, ZC3H12C, ASGR1, HLA-DPB1, PANX1, DNAJC30, PLA2G7, ABCC3, DUSP10, GRHPR, CENPN, MMRN1, EMILIN2, F13A1, DYNC1H1, KLF11, B3GAT1, SH3BGRL2, SYT11, SLC25A43, CD53, CMKLR1, HOXC4, HOMEZ, HLA-DRA, SRD5A1, S100A10, ARHGAP22, TESK1, PRXL2C, SHPK, GZMB, YWHAH, SPTSSA, CPAMD8, RAB39A, NFKBIA, DAG1, ZFP1, RAB13, TIPARP, SLC37A2, NECTIN2, PAQR4, TSPAN33, ITPRIPL2, CRTAM, C4orf50, CCNB1IP1, NIBAN2, CANX, FAM131B, EXOSC4, FBXO6, LRP12, HOMER1, RHOBTB1, TINF2, RGS3, XPNPEP2, TTC7A, KLF10, ASB13, DYNC1I2, CLEC6A, AHNAK, EHD3, SMARCB1, CDC42BPA, PROS1, LTF, PRNP, GFI1, NCEH1, SPN, MARCO, GCNT1, CDCA4, IGFBP3, PPBP, ABLIM3, CNTNAP2, PF4, LDLRAD3, RHOC, BEND2, SPRED1, TMEM106A, NABP2, ACTG1, CPM, LRRC8A, RNF217, PHETA1, FOSL1, LDLR, AJM1, RYR1, VENTX, BST2, DENND6B, NPC2, RAD50, OAS2, CLU, NEK4, VAT1, LGALS2, LILRB4, RPE, THBS1, VCAN, CLIC3, HGF, CD4, SLC29A3, RPS6KA4, DAB2, CYBB, LFNG, RFK, DHRS4, JUND, RABGGTA, SLC43A3, ATP5MC3, PLCXD2, CLEC11A, EFNA5, IL17RC, EGR2, DGKI, EGR3, PNP, MACROD2, MERTK, EOMES, CLIP2, CD109, STEAP3, CIITA, PNPO, BTG2, MLC1, GCH1, DLG4, PTGS2, MARVELD1, SQLE, SH3PXD2B, UAP1L1, KLRC2, BPI, FOS, HNRNPR, KALRN, TUBB6, PLEKHG2, CGAS, NRGN, RTL8C, MVK, CEBPA, ABCA13, VANGL1, SEMA6B, TIMM50, FHL1, CCR2, CYP51A1, MAP1A, FADS1, CTSH, SLC1A5, DST, GSTP1, GLMP, STK32C, MTCH2, SLC30A4, AKR1A1, CAPN2, F2R, SDC4, CDC42BPB, EGR1, ABLIM2, ITGA2B, ECH1, RDX, CIMAP2, CST3, RAB27B, DUSP6, ALDH1A1, LACC1, ADGRA2, CD83, ARHGAP6, LRP3, FANCE, FUT4, APP, FGD2, GUCY1B1, LRP1, MRM3, SCD, KPNA2, RUSC2, XBP1, BCOR, PCGF6, MRPS17, RBBP9, COA3, LRRC32, ARHGEF10L, STAB1, TMEM69, EPB41L3, ANXA1, EHD4, H1-10, HCST, FLT3, GM2A, SRC, SERPINB10, ZNF503, NXT1, KLF2, TPPP3, PTPRG, MMP8, HLA-DPA1, NKIRAS2, NLN, DUSP5, OAF, GASK1B, RHOB, SLC4A2, FLNA, FADS2, ERG, LIMK1, RASSF4, ETHE1, RAD51C, DOK2, NAPRT, CEBPG, MYOF, CYFIP1, PLXND1, PDIA3, ATG101, TRIB1, ESAM, PARVB, SLC25A33, NMUR1, PF4V1, SEPTIN10, ELOVL7, ANXA4, CFL2, SEMA6D, TOR4A, RAB11FIP5, FLYWCH2, SOX4, SNAPIN, FCN1, CTDSPL, CTSO, ENTHD1, LTBP1, IER3, RAB29, IGF2BP2, SPATS2L, HIVEP3, DAGLA, CPED1, MS4A6A, DUSP2, ZFP64, TNS3, IGF2BP3, MTCL2, WDR18, AGAP1, SBDS, MB21D2, PLOD3, CD69, CD33, VEGFA, NKG7, MMP17, C1orf216, TBX21, HGH1, GZMA, SLC35D2, PLXNB2, ZFP36, THRB, ADISSP, PPP1R15A, PSMC4, RRP1, PRELID2, FGD6, GGTA1, ITPRIPL1, TRG, MGLL, HOPX, SLC66A3, PHPT1, LAMB3, LGR6, ZNF2, HMGA1, MAFB, SEC14L5, TCN2, TTLL1, PLA2G15, ACP2, DOCK7, ENDOD1, IL2RB, PARD3, ANXA2, ANXA6, HLA-DQA1, B3GNT2, TTYH3, HCFC1R1, MRPL45, APOBEC3C, PTGER2, PCDH11X, SNAPC2, RDH11, ARHGAP18, GRK4, SAPCD2, FUOM, NDUFA8, HDIP1, OGG1, MS4A4A, PKM, ISOC2, CALHM2, POU2F2, UGDH, MMP14, KCTD12, CD151, TET1, CPVL, OTUD1, BFSP1, CYP1B1, PLD3, IRF5, AP1S1, IL1B, GUCY1A1, NUDCD1, EGF, DOCK1, ANO6, JUN, VSIG4, CDC42EP1, PLBD2, KIAA0930, HSPA5, DYNLL1, RCC1L, CFAP210, SMAD7, RIN2, LAX1, PTP4A1, NDUFAF4, GP9, DCLRE1B, ATP1A3, CX3CR1, ERBB2, MITF, CYC1, NR4A1, DYNLT3, BPNT1, CITED4, HARBI1, GZMH, MCUR1, PMAIP1, MASTL, NCKAP5L, STOM, KCNE3, STAC3, SAV1, KBTBD8, TTC16, PAOX, PEPD, SLFN12, MRAS, EMP1, CCDC144A, TARS1, DPYSL2, INSR, APOBEC3G, ADGRG1, SLAMF7, TEF, JUP, ICMT, LYZ, NTSR1, CD36, RAP2A, UNC5D, CD1D, ZNF593, STARD8, FCRL6, CDK18, DFFA, ADRB2, SCN8A, ZBTB10, MAP3K20, SHTN1, S1PR5, MPDU1, TREML1, POFUT1, CD300C, LHFPL3, VSIG2, RASGEF1B, FRAS1, CD68, TGFBI, CCDC88A
Column: mmc2.xlsx-PBMC_DGE_Table_S2D-Name
Caption: Multimedia component 2

Paper: PMC9159965
